Gene lists read by software from the paper's tables and supplementary files (Rummagene). Names were converted to human gene symbols, whatever the organism studied; row order is not kept.

Genes (139): ACTB, ADCY5, AIMP1, ALDH7A1, ALG13, ALPL, ARSA, ASH1L, ASXL3, ATP1A3, ATP7A, ATP7B, ATRX, BCL11A, BRAF, CACNA1A, CACNA1H, CDKL5, CEP290, CHD2, CHD8, CHKB, CLCN4, COL4A1, COL6A2, CPS1, CREBBP, CSNK2A1, CYFIP2, DARS2, DCX, DEAF1, DEPDC5, DNM1, DNM1L, DUOX2, DUOXA2, DYNC1H1, DYRK1A, EEF1A2, EHMT1, EPM2A, ETFDH, FGF12, FGFR2, FOXC1, FOXG1, GABBR2, GABRB2, GABRG2, GALC, GCDH, GCH1, GFAP, GLB1, GLUD1, GNAO1, GNAS, GNB1, GRIN2B, HCN1, HECW2, HIBCH, HSD17B10, HUWE1, IQSEC2, IRF2BPL, IVD, KCNA1, KCNA2, KCNB1, KCNQ2, KCNQ3, KCNT1, KDM5C, KIDINS220, KMT2D, MECP2, MED13L, MMACHC, NDUFS4, NEXMIF, NF1, NPC1, NPRL3, NSD1, NTRK2, OCRL, PAH, PCDH19, PDHA1, PEX1, PIGA, PIGN, PIGT, PLA2G6, POLG, POLR2A, POMT1, PPT1, PRRT2, PTS, PURA, QDPR, RAB3GAP1, RHOBTB2, RPS19, SCN1A, SCN1B, SCN2A, SCN8A, SCN9A, SLC16A2, SLC25A13, SLC2A1, SLC35A2, SLC6A1, SLC6A8, SMARCA2, SMC1A, SPTAN1, SPTBN2, STXBP1, SYN1, SYNGAP1, TBC1D24, TBR1, TCF4, TRIP12, TRPM6, TSC1, TSC2, TUBB4A, TUSC3, UBE3A, UNC80, WDR26, ZC4H2, ZEB2
Column: 12916_2025_4220_MOESM1_ESM.xlsx-Table_S3-Unnamed_8; 12916_2025_4220_MOESM1_ESM.xlsx-Table_S10-Table_S10_Capture_Economics_of_EP_ID_genes

Genes (243): AARS1, ABCC8, ACTB, ADCY5, ADNP, ADSL, AHDC1, AIMP1, ALDH5A1, ALDH7A1, ALG13, ALPL, AMT, AP1S2, AP4S1, ARHGEF9, ARID2, ARSA, ARX, ASH1L, ASXL3, ATP1A3, ATP7A, ATP7B, ATRX, AUTS2, BCL11A, BRAF, BTD, CACNA1A, CACNA1G, CACNA1H, CASK, CDKL5, CEP290, CHD2, CHD7, CHD8, CHKB, CHRNA2, CLCN4, CNOT3, COL4A1, COL6A2, CPS1, CPT2, CREBBP, CSNK2A1, CSPP1, CTNNB1, CYBB, CYFIP2, CYP2U1, DARS2, DCX, DDX3X, DEAF1, DEPDC5, DNM1, DNM1L, DNMT3A, DUOX2, DUOXA2, DYNC1H1, DYRK1A, EEF1A2, EHMT1, ELOVL1, EP300, EPM2A, ERCC8, ETFDH, FBP1, FGF12, FGFR2, FGFR3, FLVCR2, FOXC1, FOXG1, FOXP1, FOXRED1, FRMPD4, G6PD, GABBR2, GABRA1, GABRB2, GABRG2, GALC, GATAD2B, GCDH, GCH1, GFAP, GJC2, GLB1, GLUD1, GNAO1, GNAS, GNB1, GRIA2, GRIN1, GRIN2A, GRIN2B, H3-3A, HCN1, HECW2, HIBCH, HNRNPH2, HNRNPU, HSD17B10, HUWE1, IDS, IDUA, INSR, IQSEC2, IRF2BPL, ITPR1, IVD, KANSL1, KAT6A, KCNA1, KCNA2, KCNB1, KCNH1, KCNQ2, KCNQ3, KCNT1, KCTD7, KDM5C, KIDINS220, KIF1A, KMT2D, LAMA2, MAST1, MECP2, MED12, MED13L, MEF2C, MMACHC, MMUT, MOCS2, MTHFR, MYT1L, NDUFA11, NDUFS4, NEUROD2, NEXMIF, NF1, NFIX, NGLY1, NOVA2, NPC1, NPHS1, NPRL3, NSD1, NTRK2, OCRL, OTC, PAFAH1B1, PAH, PAK3, PAX6, PCCA, PCDH19, PDHA1, PEX1, PIGA, PIGN, PIGT, PLA2G6, PMM2, POLG, POLR2A, POMGNT1, POMT1, PPP1CB, PPP2R5D, PPT1, PRRT2, PTS, PUF60, PURA, QDPR, RAB3GAP1, RERE, RHOBTB2, RNASEH2C, RPS19, SATB2, SCN1A, SCN1B, SCN2A, SCN8A, SCN9A, SETBP1, SETD1A, SGSH, SLC16A2, SLC25A13, SLC26A4, SLC2A1, SLC35A2, SLC6A1, SLC6A8, SLC9A6, SMARCA2, SMARCB1, SMC1A, SON, SOX5, SPART, SPR, SPTAN1, SPTBN2, STXBP1, SYN1, SYNGAP1, TBC1D24, TBR1, TCF4, TH, TREX1, TRIP12, TRPM6, TRPS1, TSC1, TSC2, TUBA1A, TUBB3, TUBB4A, TUBG1, TUSC3, UBE3A, UNC80, UPF3B, VLDLR, VPS13B, VWF, WAC, WDR26, WDR45, ZC4H2, ZEB2, ZMIZ1
Column: 12916_2025_4220_MOESM1_ESM.xlsx-Table_S8-Table_S8_Comparison_of_previously_identified_mutations_in_Chinese_CNV_and_NGS_data_sets

Genes (78): ACTB, AIMP1, ALDH7A1, ALG13, ALPL, ARSA, ATP7A, CACNA1A, CACNA1H, CDKL5, CHD2, CLCN4, COL4A1, CPS1, CSNK2A1, CYFIP2, DEAF1, DNM1, DNM1L, DYNC1H1, DYRK1A, EPM2A, FGF12, FOXC1, FOXG1, GABBR2, GABRG2, GLUD1, GNAO1, GNB1, GRIN2B, HCN1, HECW2, HNRNPU, HUWE1, IQSEC2, KCNA2, KCNB1, KCNQ2, KCNT1, KDM5C, KMT2D, MECP2, MED13L, NF1, NPRL3, NTRK2, OCRL, PCDH19, PIGA, PIGN, PIGT, POLG, PTS, QDPR, RHOBTB2, SCN1A, SCN2A, SCN8A, SLC25A13, SLC2A1, SLC35A2, SLC6A1, SLC6A8, SMARCA2, SMC1A, SPTAN1, SPTBN2, STXBP1, SYN1, SYNGAP1, TBC1D24, TRIP12, TSC1, TSC2, UNC80, WDR26, ZEB2
Column: 12916_2025_4220_MOESM1_ESM.xlsx-Table_S9-Table_S9_CNVs_and_SNVs_are_causing_the_co-occurrence_of_ID_and_EP

Genes (10): CDKL5, KCNQ2, MECP2, PCDH19, PRRT2, SCN1A, SCN8A, STXBP1, TSC1, TSC2
Column: 12916_2025_4220_MOESM1_ESM.xlsx-Table_S12-Unnamed_1

Paper: PMC12219049
